Gene lists read by software from the paper's tables and supplementary files (Rummagene). Names were converted to human gene symbols, whatever the organism studied; row order is not kept.

Genes (7): ALG1, ALG12, MOGS, PGM3, PMM2, SLC35A1, SLC37A4
Column: fped-03-00054.pdf-4-G6PC3

Paper: PMC4463932
